Paper: PMC10104878 (part 49 of 99)
Source: Rummagene, which extracts columns of genes from supplementary tables. Genes are given as human symbols even where the study used another organism, and not in the table's order.

Column: 41419_2023_5788_MOESM3_ESM.txt--Unnamed_230
Caption: on five independent GBM expression datasets for all the human TFs [33] (Supplementary Table **S2**)  Supplementary Table S2
Genes (559): CNBP KIF7 ID4 C19orf18 BNC2 USP38 LUC7L XRCC1 PRDM2 PRDM11 FOXN4 NAT10 KRT32 CD151 MILR1 UBR5 REG1A KPNA4 TXNDC16 DOCK8 DESI2 SEMG2 CFAP74 TST TRIM38 UCN3 DEFB119 KLC4 S100A5 MYO3B STK11 SAG KRT33B ZNF607 IL17A TDRD10 ZFP37 PKN2 DDX46 SLC5A4 SOAT1 NEK11 ABCB10 ACTL6B DUSP21 EXOC7 DAO TRAPPC14 OR12D2 MTMR14 APPBP2 CASKIN1 C3orf38 JAKMIP3 FOLR3 MMP28 UNC13C YIPF2 GNA11 KIF21B DYNC2I1 NFYB POLR3E COMMD3 ZNHIT1 HHLA2 ADAMTSL4 TM6SF2 SPAST GPR3 GDF15 CEP43 EVPL TLX2 KCTD12 MCM9 JAK3 EPB41L3 GLCCI1 TCF20 BBX OXCT2 HSPB3 LRP1 CXCL16 CD74 CALHM3 CABP4 GNAT1 HOXC13 RRAS TLE4 PTGR3 CD79A EP400 FKBP15 MEF2B MS4A6A TUBGCP3 MGLL ACTB TMEM63B DOK7 PBX1 MSN LOXL2 XDH CCNT2 VARS1 ACOXL GPC1 TCAP SGMS1 NDE1 GSDMD RNF150 CCL16 PKD2L1 EIF5B SSB TREH SCAI TNFAIP8 STPG1 PRKD1 USP37 SNRNP70 NCOR2 NMNAT3 STMN1 BTNL3 SLC4A9 ARMC1 ATP1A3 FEV H3C12 TMEM8B TSPO2 CLCC1 RPS11 ATL2 E2F2 ALOX5 KRT2 ANXA2 SPATA3 WDR62 DUSP9 AIRE SEC63 C11orf42 GTSF1L NUDT10 FAT3 FGF8 MYCBP2 SEC62 B4GALNT3 PLEKHO1 PDPK1 PGLYRP2 KCNB1 RNASE4 SPTBN1 ADAM9 CELSR1 MYO15A PDCD1 MCM4 MLNR FGF6 TM2D1 EIF3F SULT1B1 SYNRG CLASP2 ZNF260 YPEL1 OR3A2 PKP2 PIGC OTUD4 SNX9 MAGOH PTGDR2 LHFPL5 CBL TRA HACD3 CAPN15 MUTYH KCNRG SLC29A1 POU1F1 ANKRD26 DCLRE1A DPY19L1 NDRG3 POFUT2 TSC22D4 EIF1AX CAMK2D PDIK1L SETD4 UAP1L1 ZNF101 TYROBP SNRK TAF5 CD19 CRYGA EEPD1 TMEM41B SDK2 SLC11A2 GPT WBP4 TNIK WDR89 GPR27 RPAIN CENPO SGSM3 RRP15 KRT4 MAGEH1 RBP2 NSL1 RIMS1 AP3B1 CALCA SIRPD SCN3A EPO LTK LOXL4 KLK1 SNRPA1 CCL21 F7 PTGER3 CCL1 USH1G XRCC2 ASIC2 PCYT1A IL3 NTN3 PSD2 ASNSD1 RUNX2 ICAM1 METTL25 TENT5A BCL7A TKT NISCH AQP6 PMFBP1 PCMTD2 VWA7 RNF2 YY1 ELMO2 WDFY3 BRD1 FBXL20 TYW3 ZNHIT2 USP2 LY86 WWC2 PLEKHG3 PATE1 NFKBIL1 OMP HLA-DPA1 TOP2B CEP170B MICALL2 XPNPEP3 NIPAL3 PRR14 SART3 SLC27A2 SNRPE CFAP298 CNN2 RFC2 PLEKHB2 MAPK14 ATRAID ZNF385B BCL2L11 NNMT RAB32 RBM14 EML3 NDUFV1 CAST ABCB6 MUC3B CDC14A CSK KCND3 CHEK1 MSANTD2 RPRML ASNS ADPRHL1 BSND TPGS1 HTR1B CRELD1 ZNF236 NFIX DHX15 GNAO1 TGFBR2 SQSTM1 MAPK8IP3 PABPC3 TNFRSF4 TM4SF5 CIDEB PROKR2 ACACB ADA2 SH3TC1 ACTL7B TUG1 IRF7 POMC NIN NR4A1 CHRNB1 ATP2A3 MEDAG QTRT1 GPR65 CDKAL1 PLEKHA5 PAGE4 PSG2 MOV10 RIC8B GTF3C5 ATOH8 HCCS FN3K FUZ SSTR3 KCNQ4 HFE BPGM CCDC61 CHD4 ZNF467 GNA15 RPS6KA6 CNOT6 SHROOM1 BCAS3 NOX1 APPL1 KLF12 LAT2 CHCHD5 GJA9 UTP23 DDX25 NPEPL1 SLC30A4 KLF7 FANCA MATK PRUNE1 DPF1 ZNF10 FBXO5 MYF5 ZBTB33 PAK2 NPR1 ZNF696 RSU1 CPSF1 PTGER4 CACNA2D1 NDUFS1 HSDL2 TRIM23 CD63 GLOD5 PTPN6 FCN2 P4HA2 PRKX CD40LG PLA2G2D SLC28A3 CAPRIN1 TMEM59L CTSG MYB FUT7 MED13 ZGRF1 FGF2 RNF214 N4BP2 SART1 ZNF614 C5orf34 SDF2L1 PIGR RNF167 XBP1 EPB41L4A HIGD2A BCL9 SRPRB PPP2CA NUP58 RBMS1 GNRHR GP2 CDSN C6orf136 GPAA1 TMC2 FUBP3 DCAF17 SCYL1 RAB6B GZMA CHAD BHLHE22 HNRNPL SECISBP2 L1CAM ESR1 SLC13A2 SFT2D3 SH3BP1 CD22 ZIK1 ACVR1B PAX4 SUV39H2 EMILIN2 GPX8 SAXO6 XAB2 SRGN OTOF USP24 TLR2 SLC22A7 FAM174C MVP PPARG GNG5 NR1I2 RSF1 ARHGEF18 ARMC7 USP49 VPS45 H1-7 VIPR2 RBPJ TTC5 SLC25A10 MEIS3 TMEM183A TNFSF8 L3MBTL1 ZNF671 DOK6 TXNIP SEMA3B GLRX5 SORBS3 HSPB8 SLC22A23 TRIM17 CYB5A PITHD1 TBC1D10C TPST1 KIF18B TRIM31 GET1 ENAH NACC1 FBP1 CER1 PLXNB2 STXBP1 SENP1 PEX1 COL5A3 MYDGF ASAH2B VEZF1 XIAP CRYBA2 F11R GRM2 AFF3 B4GALNT4 FAM222A MC2R SS18L1 RETN RBM19 PCDHGA3 SPIB TMEM229B PTPRG NUP133 EID3 KRT74 GALNTL5 PIK3CG PPEF2 VIL1 GBA3 NIT1 CA9 HSF1 RAB33B FOXA2 USP30 FBXO28 HNRNPH3 SULT4A1 BACH2 SMARCA4 PRRC2A DNAJB11 NAT8 SLC7A1 GTF2E1 UBR3 IQGAP1 POLB RGS18 ASPN SLC35D2 FABP2 SPHK2 SLC35A2 ZNF711 RAD51C PPM1D WDR48 PLCL1

Column: 41419_2023_5788_MOESM3_ESM.txt--Unnamed_231
Caption: on five independent GBM expression datasets for all the human TFs [33] (Supplementary Table **S2**)  Supplementary Table S2
Genes (566): COMP ATP6V1A IL17RA PPIL2 FOLR2 FLVCR2 NIPBL HLA-DPB1 VPS53 LYL1 PYY RAP2B ABCC1 MELK MAGEA10 KRT4 LRRC8E MAP3K4 DMPK TRIML2 ZCCHC10 CRB1 MTSS1 PRDM11 ACTA2 TBP TMEM129 WRAP53 CLIP1 CD40LG OSBP HMG20A PLA2G2D SLC30A4 IFNA14 KCTD16 TEX44 MRPL37 ROM1 TRIM31 LDLR CEP57 KIF3C MATK CALCA IL6 TMPRSS6 SAP130 RGR SACK1A FERD3L KAT2A TLR10 SMG6 PRPSAP1 UBXN7 SUB1 CRYBB3 BCORL1 AKT2 NUDCD1 DPP6 CBARP ZKSCAN8 IFT88 RPUSD1 CCDC121 ALPK1 PPM1B GPR65 MED26 CA11 EIF3A FBRS PLXNA1 DUX1 PCYT2 COL28A1 CLEC7A TPO INTS9 SMTNL2 EBF4 WDR6 WIPF1 SKAP2 TLE3 TOR4A SLC35D1 DLK1 FBXO21 PHOSPHO2 XPO1 C20orf204 WDR26 LHX9 GAS2L2 PRAMEF12 MYH2 SELP RAB27B KDM6A WDR82 NSUN5 GNAO1 VPS50 SOX9 DOK7 ATP8B3 NR2F1 FAM209B CDC42BPB NAB1 SYNJ1 ESPN ZRSR2 SALL2 DGCR8 ACIN1 CYBRD1 MSR1 BPHL U2AF2 NUCB1 RBM11 UBA2 FASTKD4 LBH LRRC49 GTF3C5 ADAM12 SORT1 TMEM151B NF2 ALG8 VTN CAPN13 NAALADL1 BCL2L12 SLC39A13 ZNF146 S100A5 PLP1 CA3 PCBP2 GFM2 SYT15 CNOT3 ZMYM4 ESRRA PIEZO1 MICOS10 TLK1 SLC41A2 CLCN7 RAB23 SLC49A3 LKAAEAR1 MAN2C1 PMF1 HDAC4 LRCH4 HRH3 CYB5R5 TMEM161B FGB CTSW FZD7 WNT1 TIMP3 TM4SF5 CDH11 RNASEH1 PLEKHA6 ZSCAN5A ARHGEF15 USF2 RPS6KL1 AP3D1 RP9 ANKRD16 COQ5 ARHGAP31 DENND5A HMX1 VAC14 PAGR1 CIMIP2C FXYD6 OR3A3 LRP6 BUB1 P2RX2 CD1C SERPINB13 TIA1 PI3 ADD3 VWA8 ADRA1D PRLH IFNA16 TBC1D5 GUCA1B PHF20 SEMA4D MRPL45 ZNF408 KIF22 ST6GALNAC1 SMIM3 NUDCD3 UCP3 PLCB4 SLC5A5 TSHR EPHX2 INCENP SNAP23 LILRA1 TNPO2 CIMAP1D RBM17 MXRA8 UBAP2 PNMA2 ZNF532 SPACA7 C2CD3 NFXL1 SF3B4 HMGCLL1 SCARA5 OTUD7A RAB26 SCARB2 FAM217A RBPMS CALCOCO1 PLG ZNF875 POU2AF2 PHOSPHO1 SDAD1 RHOT1 TCAIM HIGD1B PCMTD2 NUCKS1 PIMREG COX7A1 MVK GON4L CCDC93 CKM MTHFD2L SRRM2 GFUS TLX1 CDCA4 RPL3 ZC3H6 ZNF22 TP63 KLF12 RPS16 GPRC6A ATP2B4 TP53TG5 STK11 C17orf75 CDK19 NEK1 WDHD1 PLK1 MTMR7 USP48 ZER1 COL17A1 DST DNTTIP2 SOS2 HAVCR2 NADK GP2 ATP6V1B1 NGB MYD88 SEC22A SAAL1 PRLR PROM2 PGLYRP2 GNAI3 NASP TNFSF8 NSMCE2 NCAPH ENTPD1 BEX4 GRIP2 ZNF397 SUGP1 EPAS1 HS6ST3 KLK4 IL16 PHLPP2 GAB4 SRF RBM5 MTA2 TCL1A PGLYRP4 DBNL GPR45 TNFRSF1B CCDC120 LST1 EPHA1 MEFV FAM117B OR10J1 CCNJL RIPK3 SLC34A1 BBX OR10H2 CDV3 PCK2 PKP3 VPS52 LCN1 MKX PAX1 MYO1C PRAP1 SLC12A4 MACIR IKBKB ITSN1 NR5A1 HLA-DRB4 ENAH BRI3 GRM1 SYNGR4 CDHR5 PIK3R5 RGN UPP1 TRRAP CCSER2 ASB2 MAL2 APOBEC3G ADAMTSL4 ZNF624 CNGB3 MAN1C1 TREX2 PRDM10 TBC1D31 CRYGC MSC ZIM2 C17orf78 SHLD2 PITX3 PTH2 UAP1L1 SURF4 TPR TRAP1 CRYBB1 FAM171A2 REG3A ADCY10 ZC3H7A GAD2 TNFRSF8 FSD1 ACP4 FOXC2 IGFBP2 STH GUCA1C ADCYAP1 BAG6 KIF14 CACNA1A FMNL3 AVPR1B PRRC2A XPNPEP2 SLC26A1 ASPH POLH FZD1 FIZ1 ZNF253 S100A6 CENPL OTX1 CPA2 DIAPH2 HECW1 C14orf180 KDM7A SBK1 GPR31 SASH3 EPS15 STPG2 MYH15 C1QTNF1 MAS1 KLF9 KCNE2 NFKBIZ YWHAQ MIOX AVPR2 TBKBP1 SQOR TMEM167B SPMIP8 OR4X2 LAIR1 LMO4 KCNA10 TIGD3 CCDC60 TAFA5 ZNF257 ASB6 TMCC1 HIC1 KHSRP CTDSPL NPAT SEH1L CBX8 SPATA32 RIF1 RPH3AL FOXG1 GNL2 CEP95 CCL19 STXBP4 DDX55 GSE1 FAM181B CMA1 SLC34A3 TBL2 PIM1 ATG10 S100A4 ABHD17C UBE2M C3orf38 RSRP1 SLC22A17 OR2H2 ZBTB11 LUZP1 GALR1 H1-3 RER1 TNFRSF10C GPX2 GPR135 HEBP2 CALCR IL1RAP DRAM1 SHPRH UROD TMBIM4 PDE4A ZDHHC22 NR0B2 B3GNT4 RFX7 ZNF512 CABLES2 CTDNEP1 ARMCX1 HOXA6 PRIM2 TMPRSS13 GM2A RPS6KA5 PIK3R4 ETF1 ZFP1 HCN3 ZNF684 REL PDE11A PARP9 SEMA7A PPY TSHB VCF1 TXNDC2 KCNJ15 CSF2RA INSL3 PEG10 PEX5 PSMB1 CHRNA4 HTR2B ECHDC2 PTGER1 ITGB3BP NUP155 SPAST DVL2 POU3F2 OMA1 NCR3 PHF21B SLC8A3 CYP2F1 PEPD GRM5 FZR1 TMEM220 MYO5B SLC19A1 ITCH CYP2C9 HPD BAZ1A CD58 EEF1AKMT3 SMARCA5 OPA3 RERE LPIN1 INTS2 GPX1 GJB3 CASP14 ATXN3 NHERF4 AKAP8L RAE1 UPK1A RNF146 CD6 ADGRF5 PTGDS ZNF20 RSPH6A PM20D2 ACTL7A BAIAP2 P4HB SIRPB2 MOS LAD1

Column: 41419_2023_5788_MOESM3_ESM.txt--Unnamed_232
Caption: on five independent GBM expression datasets for all the human TFs [33] (Supplementary Table **S2**)  Supplementary Table S2
Genes (562): ZNF37A NEURL1 NLRP8 CCDC185 DGCR2 NELFA RFC1 RNF149 PRKCB LY86 MUC5B PPP4R1 MMP14 MYEF2 PCDHGB5 ZNF217 EXTL1 SPDL1 ZXDB FFAR2 TMEM176B OR51G2 VEZF1 SMTNL1 CKMT2 LRRC36 TNFRSF13C ZSCAN21 EMSY P4HB TIMM50 COL18A1 MIXL1 RBMY1E TP63 FBLIM1 KPNB1 SH2D3A CNOT7 GLT8D2 HID1 NF2 NEFM SKI MGAT3 SLURP1 LILRA1 H2BC3 PRSS23 TSPO TBX20 ZNF358 CDC37 MYCBP RARS1 EPAS1 CD40 CABLES1 CCDC88B SART3 CCNJ PDPK1 ZIC3 DPH3 AP4E1 TLR4 TCF20 PPIL4 H1-5 SEMA3F SLC38A4 CNR2 RPL17 GPR31 GNPTAB NARS2 IKBKE TCL1A ADA2 SRSF6 LRRC37B PKD2L1 RRS1 SSR2 ZFP69 VIRMA ANKRD11 TPP2 SLC41A3 HSD3B1 XPOT GPT2 SETD4 ADM2 MVB12A FAM13C CHML SH2D1A BARX1 LIMD2 RANBP3 PRDM2 EXOC6 GORASP1 B4GALNT3 SLC52A2 H1-7 CTSO ATXN3 CMTR1 KCNAB1 ZFP37 GRTP1 MCRS1 CD5 CTRC MAP4K2 GNG12 CARD19 ART1 ZNF3 GRM7 RAC1 TNFRSF10B NCBP2 TMEM204 PRPF40A SPATA16 S100A6 ADRA2C NAT14 ICMT SNX15 DHTKD1 CDC6 TFE3 PHF20L1 SF3B3 SUPT3H USP30 YTHDC2 SORCS1 PRKDC EEF1A1 OR7A10 GIMAP4 KEL SLC30A9 LIG1 KCNH4 CD209 GCFC2 GJA1 DNAH3 MOCS1 ZDHHC22 PLXDC2 ASNSD1 BRINP3 WAC WDR20 CCDC92 ZNF385A ALDH5A1 TMEM222 OTUD5 HS1BP3 STAM2 COL11A2 SFXN1 GNAT1 YTHDF2 PNPLA2 SHH PFKFB2 TAF5L TPSD1 ARG1 SCARB1 CAMK1G FGF16 MAP3K20 ZNF771 CXCR5 SF3B1 AP4M1 PLA2G2D PTGER1 LRRC47 ARHGEF1 PLCB2 ZC3H7B SMARCA1 MRFAP1 NCKIPSD AZU1 GRP PRDM13 MUS81 CCDC77 DLGAP1 ZNF654 NKTR SMIM7 PSMB4 SACK1E PDE4C DDX28 PSMD7 TNFAIP8 CTR9 RBM17 TINAG TCF7L2 GALNT1 ARHGDIB MAPK8 MDH1 PDGFB RBM19 LECT2 NFYB CRYGA SMARCAL1 OR5I1 SLC25A42 BRCA1 MSI1 DHX30 EFCC1 ZNF320 ZSWIM1 USHBP1 GPR32 HPSE2 HEATR6 LIMK1 NGB GET3 THBS1 SLITRK1 TBC1D8 RAC2 CASKIN1 SORBS1 UCN3 CST11 GJA5 LRR1 JAKMIP1 PCDHA10 WNT4 SPTBN2 PLA2R1 BCL2L11 PRKD3 ENPP1 ANPEP S100A3 ZC3H12A TASOR RGS14 CST7 C1QTNF6 CCDC38 AMELY SMG7 SPCS3 ZNF695 SOX12 POFUT2 MAS1 SLC9A7 HSPG2 MIA3 ADCYAP1R1 AUTS2 OSCP1 TNFRSF10C NYX ARL11 GTF3C2 TP73 ARL10 CD58 EDDM3A SELENOT DOP1A AJUBA OXR1 ARR3 TNFRSF10D ZNF707 NDE1 TUBAL3 WNT11 MYH7 RALGDS TRAPPC1 GRID1 CELSR1 HTR3A PACC1 WASF1 TRIM9 C5AR2 SLC22A8 CACNA1S APOC2 C3AR1 LRRC19 PLXNA3 VDAC1 SPPL2B PRG3 NANOG GTSE1 ENTREP3 IL1RAPL1 IFIH1 ABCA4 SH3BGRL2 NPHP1 BMPR2 ATP11C TRPV4 ST13 EIF3A SLC8B1 FOXH1 MAML2 PHIP HEATR3 P2RX2 GLMP ADARB2 YRDC PON1 FUS ADAP2 CCDC59 PHKA2 NDUFA9 PARM1 NMNAT3 TMEM134 TTC39A GRM8 PCBP4 SOBP TBXAS1 PXDN LY6K NR1I2 CTIF SSTR3 DHRS7C GRPR SYT9 HIP1R PBXIP1 CLEC7A SCN3A GPR12 ERMN PDX1 TNFRSF25 AGBL2 CASD1 CLEC11A SLC35E2B TM9SF4 FLNA CYP2D6 ESRP2 IL10RA TNFRSF11B FAM234B RRN3 PPIC ZNF248 GNAI3 LBH NKIRAS2 IL13RA2 HLA-DRA SH3YL1 KLRC3 REN TRA2A LYRM2 CLASP2 R3HDM1 PARP9 OR2S2 RAB6A FUT7 GJB5 RYK PEX13 CCT6A PDXP BUB1 SERPINB1 OSMR LCMT2 PML KRT83 NYAP1 CCL23 APPBP2 PCMTD2 WNT1 RPL4 PKLR POMK PRRG2 BIRC2 FSTL4 ARTN ADAM12 MTMR11 DLGAP2 NAE1 MYCBP2 PHYHIPL CTSD SLC52A3 RBM6 GTPBP2 KLHL35 TMCC2 UBAP2L ALDOC UBR4 RIMS3 ACY3 HCAR3 TSGA13 PRPF39 MAP3K3 SLC23A3 CLP1 CTNNB1 TBXA2R CDA CTPS2 LRFN4 GTF2E2 RBBP4 MYL7 CXCR3 MOXD1 CCDC167 GFI1B TSNARE1 RFX2 DNAJC2 BRWD1 DCAF13 TM9SF3 PSMB8 MINK1 CHD6 RPF2 TNP2 PIP4K2B CSNK1E EXOSC8 ITPRID1 STK25 PAX2 PFKFB3 ABTB1 CHRM1 FOXC1 NMB CHCHD7 PRUNE1 ANAPC10 SLC12A5 ASPG PTTG1IP HUS1B EZH1 UGT1A6 ACADVL NUP62 RPA1 ZKSCAN8 ZSCAN12 UBTF SF3A2 GPR85 ARHGAP45 KY PAPOLG NOL9 ABAT CTSG ZSCAN1 GEMIN4 ARSF AGPS EIF4G3 EP300 NLGN2 MMP13 CYTIP INSL3 DOCK3 LLPH BTG2 RMND5A IFITM2 FAM133A PURB HNRNPA1 ASB15 WDR25 SEMA7A IFNA21 RASSF4 BTNL3 ZNF589 ZFP14 CRYBB2 TRIM27 SUV39H1 LEF1 SETD1B OPTN HHATL SACM1L AGPAT2 LCK HACE1 MYCL PODXL2 PPFIBP1 PRKAB1 SZRD1 ARID4A GLE1 CLCN5 VAMP2 ZMIZ1 SPACA7 MRPS6 HYCC2 KMT5B PATZ1 PDE6H GNG5 MUSK EPS8L3 TRPV3 BAG5 EFHC1 MARVELD1 TTLL5 MST1R

Column: 41419_2023_5788_MOESM3_ESM.txt--Unnamed_233
Caption: on five independent GBM expression datasets for all the human TFs [33] (Supplementary Table **S2**)  Supplementary Table S2
Genes (563): DNAJB8 GRK6 PLAUR PRSS22 SFN KLK4 CSF2 ILK RFX5 MXD3 RALYL SP100 KIR3DL3 OPALIN NEFH CYTH1 KRABD2 ACADM MYO7B CNOT7 OSBPL1A ZCCHC10 MEGF11 ITPRIP SOWAHC ZMYM4 DNAJC4 CASP4 PIP4K2B DRD1 NLGN2 ITGA8 OR51I1 RFX1 PFKL C20orf173 SLC30A2 SERPINA2 ISLR2 ARHGAP35 IQSEC3 DDX55 MKRN3 ACBD6 VEGFA C22orf31 TTLL10 TPST1 SUPV3L1 TACR1 QRICH1 LRP11 HNRNPM ZNF624 MATK AFF4 CCDC57 ERGIC3 MBNL2 TNIK OR2J2 ANG FOXO1 EVPL ZCCHC3 DPYD LCOR SEMA6D GPR50 MTERF2 HLA-DRB1 USP30 PKP3 TPSG1 MED13 SLC13A2 TMEM207 SPN KRT14 SHANK3 MAPK15 RHAG TIA1 OXER1 DKK3 PRPH2 SCIN PSG3 PDE6A PDIA4 DHX16 MC1R GPR34 NNMT UGCG PRAMEF12 RPL13 CSDE1 MAP3K5 LDLRAD4 ACSS1 UCN3 ZDHHC24 PRSS50 FSAF1 SPAST RNF133 TM9SF3 U2AF1 SPDL1 TRIML1 FAM169A SLC38A3 SBF2 FAT2 ZKSCAN3 OXT PLEKHN1 HR CD177 DDX54 SLC5A5 GPR18 NDEL1 GPR25 GOLM1 COL5A3 HS3ST6 SIM2 OSGIN1 LILRB5 TESPA1 TMBIM6 DPH6 RNF111 RALA GP1BA CD81 PGGHG ZNF175 PACS1 BKGD SLC30A1 CD79A S100A5 SMC4 RHPN2 BPGM ADPRHL1 CST8 TBL1X RTP3 RNFT1 KANSL1 ITPRID1 TAF4 TCTN1 POLRMT RAB5C SSX1 YIPF6 ITGA2B TRIM2 EMILIN1 NFAT5 APOBEC2 ARSD TTLL9 NR2E3 ABCD3 CCIN RHOF BRD1 RUNDC3A CMA1 CXCL17 VDAC1 BRD8 FCN2 DNAJC3 POGZ TRA2A RBM3 FGF22 FGA SAMD3 FBXL7 GP6 INTS3 METTL27 MMP21 OCEL1 CACNA1H PTPN11 ADIPOR2 IARS2 ANKRD36B TP53BP2 NCOR2 ZFP2 MS4A7 UNC93A PLA2G2A ASTE1 KCNH6 UNC13C ZNF445 VPS37D HNRNPA1 HYAL1 HTATSF1 HSPA14 MTMR3 COA5 PDE2A TMEM9 FAN1 LACTB S100A11 SNX4 AP1M2 MFSD1 OR5I1 ASGR2 HAND2 PARP12 IQSEC2 LALBA CDC25C ADAP1 MFAP5 PTGER1 SEMA4G SCAF8 R3HCC1L STRBP B4GALNT3 ADGRG3 PEX10 HSD3B2 ERMN PLCB3 ZC3H12A GRN EFHC2 MSRB2 MSH4 TACSTD2 PRRG2 TTC7A EIF4G3 FAM216A ASB12 GPBAR1 RP2 RBM48 CPLANE2 OTUB1 SMARCE1 RANGAP1 ZNF711 ZNF81 IFI27L2 WNT11 ELOC FYTTD1 PTGIR CSNK1G2 RBM38 TNPO1 RERE TP53AIP1 MAGEE1 GPX2 RNF43 BCL7C VN1R1 SHFL CARNS1 CCSER2 SPATA16 COQ8B PHC2 SHH TAF5 LRRC37B PGK1 NRDC CSN3 ATF7 DDX43 MYOD1 TUT7 NGDN RAF1 XPO5 DUSP12 RFNG MYBPC3 SPATA2 DSN1 TOMM40 PRX CRX GNPAT NXT1 GLP2R ANKRD18A FUT1 CEACAM19 HDAC4 FLYWCH1 STK11 CCDC14 DVL3 RBMX2 CCNA2 KCNK5 BCAN DDX27 HDAC8 MYD88 RAB25 TBL1XR1 TEX38 CIITA ADRA2B BBC3 RAI1 PCMTD2 B3GNT5 MET ACRV1 DHRS12 CHRNB3 C19orf44 ADAMTS7 LRRC3 CSF3 PIKFYVE HAUS5 C1QTNF7 H2BC14 PCBP1 NDUFB1 DOLPP1 HTR5A ZSCAN21 ENHO H2BW2 MTHFR FAAP100 MAGEH1 REXO2 GRAMD1A TPP1 CLEC4A SLC1A4 TIMM21 SDC4 ATXN3 LENG8 SPSB3 SLC6A7 ZNF573 NPHS1 PIWIL2 SERPINB13 PLEKHG6 MAT1A ERN1 PTP4A2 CPE SRF PNMA3 TLE6 ATF5 PNLIPRP1 TRAPPC6A SDF4 TENT4A RNF213 NRG2 PRPSAP1 ADARB1 S100A4 PGM5 EME1 DCAF1 SLC50A1 EPHA1 AIMP1 LIPE MAGEL2 ENY2 CD22 GTF2F1 TNFRSF12A SLC35A3 PRDM11 HDAC6 ADAMTS10 LIMD2 N4BP1 KCTD3 C9orf78 HPX SUPT6H FOXN1 NDUFV1 UBA1 GPR45 G6PC1 NRF1 VPS45 C21orf58 NTN3 ORAI2 H6PD KLF1 C11orf87 NUP43 TRPM4 GIPC3 USP35 C1orf115 CHD7 COXFA4L3 TYROBP VPS9D1 NCOA1 MIXL1 SDK2 LMTK3 CLIP3 PURG ZNF564 LMX1B SPRY4 ARID4B TNFRSF13B B3GALT2 SDAD1 ST6GALNAC2 CXCL3 DNAAF1 MRPL42 PCED1A APOL4 MTBP MYCL MAP4 ATP6V1C2 GMCL1 UTP4 HLX LAIR1 MFN2 DARS1 ARMC12 ZRANB1 ATPAF1 BRSK2 ITGA6 PCNA ARNT WNT10A PTCD3 OR2H1 PEX13 CDC20 TKTL1 H2BC3 TRIM31 UBE4B FKBP14 PLEKHA6 ADAM22 LRP4 TPSD1 DEPDC5 ANKS4B CD244 PUM1 ZP2 PAX3 SUGP1 ZBTB35 IL13RA1 FPR2 PPP4R1 ZC3H14 NIN THSD4 CGGBP1 SLC25A13 ZNHIT2 CCNE1 ZNF257 SLC22A8 SEMA3B RASSF5 FANCL TCP1 DPH3 FOXJ3 EPCIP TJP2 ZNF41 MAGEF1 CYP1B1 TMOD1 TNFRSF18 F10 IFFO1 CCL17 TFAP2B ATF2 RNF11 ZNF823 OAZ1 THOC2 CUEDC1 RBM25 POLR1C MAST2 DOCK6 XYLB UBXN6 HSPA12A RBM39 CAMTA1 CAMK4 PRKN DMRTA2 CAMP TECTA GGA1 LGR6 FAM110B WDTC1 LAPTM5 NR1D2 EAF1 SCPEP1 FSCN3 RUSC2 SMTNL1 NICN1 GALNT1 SORBS1 TOP3A LCMT2 LPIN1 FZD7 CLDN17 ZC3H12B LRRC75A NFRKB SERP2 CCDC13 SUZ12 SCAMP5

Column: 41419_2023_5788_MOESM3_ESM.txt--Unnamed_234
Caption: on five independent GBM expression datasets for all the human TFs [33] (Supplementary Table **S2**)  Supplementary Table S2
Genes (560): BCOR ZNF785 MAP4K1 PCDHGA3 ADRB1 FPR3 RCBTB1 COQ2 SAMD1 TNP1 PYY C2orf68 MGAT3 YPEL1 TSSK3 INHBB KDM5B SSPN ZKSCAN4 GPATCH11 ALPK3 ZFTRAF1 ADAM11 SMC6 EPM2A SLC25A13 RCN1 RNF213 EPB41L4B PELI1 EXOC6 THG1L GPBP1L1 TAF1C BRIX1 NPAT ATP1A3 CPEB4 PDHA2 HABP4 ZNF287 TATDN2 MGAT1 SKI GPR21 SEMA4A FANCD2OS GABBR1 CXXC5 AGPS RP2 SMOC1 ATP2A3 SMCR8 FUT6 MLNR CPNE6 IL18 ZNF85 SPATA16 SRPX2 CBARP TGFBR3 NR5A2 KRT17 HES4 YBEY ARHGAP6 FZD6 YOD1 SLC27A4 VEGFB P2RX6 GMEB1 PPP1R16A TNFRSF12A FGF10 PAX7 ZNF366 CLEC4M LCN12 LAMTOR3 DCAF1 FOXC2 SLC26A1 SRRM1 ATG13 PTGER1 NRL ENG MUC15 PTCD2 IRF2BPL PRKCG STKLD1 LPAR5 SERTAD2 CD79A CMTM8 ORC6 PRX ZNF541 EEF2 SLC39A14 ASIP CHTOP AMHR2 CAPG LTA TMBIM1 GUCA1B ATP7A SERPINA6 MLF1 ZNF319 MEPE LY6G6D S100A11 VAC14 TSGA13 GPX1 ZNF117 SLC43A1 PLEKHF1 WDR13 HHLA1 NCF4 UCN3 EWSR1 BCL6B STXBP1 SOSTDC1 SLPI WSB1 OSBPL10 FOXD1 ZNF304 GPX2 CDH16 SURF2 SMARCC1 FUT7 SLC9A5 TNFSF9 ZNF154 CD40LG PTPN4 FUBP3 USP2 IGSF8 ZC3H7A RBM15B JMJD1C ULBP3 WRAP73 FAM209B HTT PLA2G4F MED26 QKI ANGPTL6 TTLL5 ABLIM2 GBA3 GMPPA SMAD3 HIPK2 BCAS4 KLHL7 KCNC3 DPPA2 RB1CC1 DOCK7 DOCK4 SMC4 HNRNPH3 PACSIN1 GIP RPS6KB2 ZBTB32 ANGPTL3 ZNF248 COL1A1 LMTK3 KLHL20 GPRASP2 HS6ST1 PSG6 ZNF512 LST1 MTFR2 PRKACA EMILIN2 LEAP2 NPTN HOOK3 SLC25A42 FOXP3 EVA1B RHBG RFWD3 OSBPL7 SPATA20 PRPS2 TRAF2 TSSK6 CEP85 INPP5J TRIM62 EPCIP C5AR2 FGF23 ZNF93 P3H1 NUBP2 ZNF114 RGS7BP RPL3L PUM3 KHK ZNF133 SLC22A14 SLC17A4 DDX18 NUDT12 TLX1 GPX7 PNLIPRP1 AMOTL2 CBFA2T3 ICAM3 SNX15 DNAJB9 IFNA2 GUCY2C TRPC3 ACP6 RPN2 HSF1 CAVIN3 GABARAPL1 ZNF136 SLC43A3 RTTN SLCO1B3 CAV1 CXCR3 TTLL10 CSH2 PRSS21 TUBA1A RBM4 TGFBR2 ZNF654 NONO FAM133A SACS ISM2 ITGA7 RPL8 ADARB2 OR51L1 FAM187B DDX3X UBTF UBAP2L MKNK1 OPRD1 NFATC1 NID1 TRIM24 FSTL4 ZNF292 NF1 SMAD5 EPAS1 MCF2L RASSF7 TNNI2 B3GNT4 TOLLIP NBN RUNX1 SIGLEC5 PAPPA GRM1 RPL3 SS18L1 USP5 PHLPP1 B3GNT2 LHX1 STK3 MAP3K3 RIMKLB WSCD1 CFAP299 HYCC2 MED21 CA3 IFNA7 TAF5 NCOA5 DLL4 C2CD2L SSX1 TBP SERHL2 ZNF32 GPM6A ACSS3 CARNS1 NFE2 SNRPD1 TRIM50 RNF40 LIG1 SLC2A12 PRAM1 CAPS RHO FLAD1 SIRPA ROR1 ARHGAP33 KIR3DL2 GATA2 ZSCAN16 DOHH ZNF691 NUP54 KLK12 PSMD11 MED17 SETDB1 VWA7 ABRAXAS2 EPHB3 KDM5C CDSN HMX1 QRICH1 PDS5A PAK4 NUDCD1 CRYGC RFC1 LRRC41 HLA-F CAPN6 XRN1 LILRA5 ATRN TMEM119 SLC13A5 LAPTM5 BUB3 ACP3 PRIM1 MIA MOB3A PRLH PPCS UNC5CL N4BP2 AQP1 PMM2 LYL1 FGFR4 OGT TFPI PAEP PRKCQ ZBTB25 PBX4 ZSWIM8 CBX5 TXNDC16 ZNF24 ANKRD24 PCM1 POC5 ZNF341 ERAL1 HAUS2 DOK2 FERD3L DCXR CCDC126 SYNGR1 TBC1D24 TRARG1 KARS1 ETHE1 GIMAP1 PANK1 MYH13 PTK2B ZBTB4 ABAT NEUROD4 FNDC3B MRPL44 BRF1 BEST1 RPL15 MAPK8IP3 MAGEH1 SRPK1 PTPN2 ARK2C TMCO1 CXCR5 NAGA PRRG3 SRGAP1 THOC2 ZNF22 CA9 FAT2 TRADD ZBTB21 ATN1 EXOG POGLUT1 TPSG1 FAAH MYOC PLAUR SECTM1 PRRG2 ZFR RSL24D1 ART3 H3C1 C1GALT1C1 VSIG1 CTSB SLC22A6 DNASE2B HAPSTR1 DNAJC18 CNN3 TNF NAE1 METTL4 MME ADK SLTM TADA1 GAS1 CCL1 RBM4B GPD2 IK MRPS26 GIMAP2 CASP6 UBE2G2 MPZL1 SLC5A2 TRPV5 PRRC2A BLTP3B ARL5A DUSP11 RPS6KA1 SLC25A16 EGFL6 CIMIP4 MEGF10 RAPGEF4 CEMP1 HRH3 CAMSAP1 DNM2 POMC QSER1 KRT3 TM4SF20 CBLN1 ZGPAT KLF12 NKX6-1 MTRF1 UPK3A TAL1 PIGT AP1M2 MYG1 TRMT5 PLEKHH1 TRIM31 SLC25A39 KCNC2 TXNDC5 ACOT11 CNGB1 SESN1 CD19 MEF2B OGG1 RASA2 VDAC3 NFRKB YTHDF2 BORCS6 PLEKHH3 LRRC8E MTHFD1L KLK14 CCDC38 WFDC2 PLA2G2D CHGA SPC24 SLC25A38 GFI1B NYX ZNF195 HIC1 KIAA1755 NKD1 NEU3 UNK CEP350 C19orf47 NRAP CRYBB3 RPL22 GDPD2 MRPL4 SERPINI2 GSTA1 CLIC2 ANGEL2 GNMT MLEC ZNF267 FBLN1 AGFG2 C16orf78 TPSD1 KCNJ10 GINS3 RRBP1 TNIK DYRK3 LUZP4 MAPK15 GLRX5 ZKSCAN2 SRRM2 GRIN2C PPP4R4 RAB34 SEC62 BCL7B UGT2B15 BLTP2

Column: 41419_2023_5788_MOESM3_ESM.txt--Unnamed_235
Caption: on five independent GBM expression datasets for all the human TFs [33] (Supplementary Table **S2**)  Supplementary Table S2
Genes (562): TRNT1 COL4A1 ZNF562 SLAMF8 PDLIM7 IL12A USP21 SLC2A4RG KDM5C SMARCA4 P2RY4 PCBD2 ESRRG TBXAS1 GAB2 SYNPO2L GCDH KLF6 NIBAN2 SACK1A ENTREP3 ATP8B4 RBM42 PAX5 CNNM2 CARD14 FOXN4 CKMT2 PNISR SHANK2 B4GALT7 TGFBR1 BRMS1L BCL6 ZNF76 APBB1 CMIP MAPKAPK5 MPZL1 C4orf17 S100PBP IL18RAP SNAPC2 CCDC120 ATR NMNAT2 TPM1 CCDC61 INTS2 CTAG2 SPATA31H1 PCDHGA3 SLC13A2 CACNA1A RNF187 TMBIM1 USP10 SIX2 TEX264 BRICD5 CNOT6 HAGH PURA FKBP11 PHKB MAP9 RARS2 RARRES1 AAK1 FBXO3 SETBP1 TXNDC2 DNAJC16 CABP4 CRHR1 TBC1D14 PSMA1 PLXDC2 SPATA46 PTCH1 UBE2M FOSL1 RO60 ZBTB5 NAP1L5 CHRNA2 ECEL1 PRPH2 PWP1 SATB1 EPM2A HTT NOM1 AMMECR1 KEAP1 PELO SMIM21 SLC12A6 HAS1 PTPN12 MMD2 ZYG11B C1GALT1C1 ZNF71 XRCC3 MRPL48 PLA2G15 TM6SF1 LBR KIAA1614 RC3H2 GSK3A RPRD2 NME8 SACK1D INO80B PFN1 RABL6 LIM2 OR14C36 S100A14 P2RX6 TRIB3 ANKRA2 VTN RAPGEF1 TPSG1 SLC6A7 SIRT2 FAAP100 GTSE1 PPIB DIP2B ING2 ZNF100 UBE3D SFT2D2 PPA1 ZNF85 OR1A2 SGSM2 KIR2DS1 SCNN1A KLK11 MUC13 ABHD11 SRRM1 TOR1B ZSCAN26 PCK2 NEK4 FAM3A SUV39H2 CRYZL1 ZNF471 AQP4 RRAGD PSAP ZNF462 LCLAT1 KATNIP PRSS50 SPATC1 THEM6 DTX3 SECTM1 RSF1 FUZ PIM2 TAGLN RECQL H3C11 HDDC3 DES ZIC3 CCDC191 CRAMP1 SNAI1 PTCRA HMX1 RXRA FDPS C5orf15 FCAR SNTG2 ID3 KIF7 MIXL1 ATG4D PSMD13 HNRNPH3 RHEB CCL13 KCTD7 TAB1 LRRC43 SART3 PHF21A NFIC ADGRA2 ATP8A2 SARDH SPX MYDGF CUL4B KIF5B DUSP9 NECAP1 GSTCD KDM3A PTPN22 MAGEH1 GPX8 PHF20 SMYD3 ZNF764 UBA2 NFATC1 OSMR CAPZA1 KLK12 COL6A2 LAMTOR2 TSG101 ZBTB7C SRA1 NDUFA13 SUB1 SPINK6 OPALIN LDHB C1GALT1 NFAM1 TRHR EXOSC8 EIF3D FHIP2B GP2 SELENOW NPR3 IARS2 SOCS1 CBARP DDR1 ZCCHC14 SNX17 CHAD CDHR1 SYNM FRMD1 AQP5 SIAH1 GP9 SLC52A3 NKAPD1 ASIP ZNF276 MESP2 B3GNT5 GRM4 CEP44 SERPINA4 EVI5L PRRG3 PTAFR PRDM12 ORMDL2 CNTFR SLA TMEM95 SLC8A3 HOXD3 RNGTT AMZ1 TLR1 ARMC5 PRR15L TOP2B ETNPPL CPEB3 PYCARD SPRY2 CARNS1 HIPK4 CEBPZ SNIP1 STK38 ZNF74 ACAN ACTL8 OBP2A P4HB FBXL20 DDX3X SOHLH1 DNAJC1 CCDC85B MMP11 POU6F1 OGDH TRIM3 SDAD1 CA12 ABHD17B ZC2HC1A TAF4 INPP5D ATP1B1 ARFGAP1 TPST1 YBX3 KLHL20 CD5 LEAP2 SOFU1 PNN HMGN3 ACVR1B BAK1 SLC9A2 ADD2 PSG9 ZDHHC22 KLF16 CEACAM3 CORO1A PLG C7orf25 C20orf204 LMNTD2 CLEC1A BCOR WDR46 ZACN HSD3B1 EDN3 RNASET2 FGG ARHGEF9 REV3L STAG2 OSBPL8 ZNF442 TRIM31 PPP1R14A TTC17 XDH SF3B2 AKR1C3 TAOK1 TUBB6 TADA1 NR1I2 PRKD3 LY9 OLFML2B CHCT1 OCA2 TREH FAM187B RUNX1 OR2J2 ZSCAN31 CACNG8 SLC18A3 TMEM52B TNFRSF4 PLP2 JAK1 ATP11A ACACA LEPROTL1 SLC29A1 ARMC6 ADGRG3 CD247 CREBBP FHOD1 NRAP MLXIPL CYP2A6 P2RX2 LST1 MAP3K10 MANEAL ZNF354A AKIP1 KHNYN PID1 TSTD2 TMED5 KCNH3 MRPL2 MRM1 ZNF671 IFNA10 UBE3A THRAP3 LTK PLCH2 ASCC2 PRODH2 RAB32 GHITM H2BC14 SCARF2 LRCH2 RAX2 C2CD4B DST SORBS3 PUM1 SPAG16 CIAO3 AVPR2 BCKDK KRT13 GFPT1 NKAIN2 PITPNM3 GUCA2B LEO1 NXPH3 MAT2B CYB5A TRPV6 TTC27 DLX3 CELF3 ZMYM4 PTGER1 KRT6A KLK10 ZNF140 BTN1A1 RNPC3 CD79B HP1BP3 SERPIND1 SERAC1 SERTAD1 GFI1B GRP MAPK15 SSU72 TSSK2 CNPY3 VIM POM121 KLK2 DR1 FASN TMEM151B CSRP3 ZNF280C NECTIN1 S100A2 FAM186A PYM1 C6orf47 POLR1H MYH11 LRMDA ZFP14 TMEM214 PGC LMO1 SPIRE2 LRRC14 MAGEB1 CTPS1 PTGES3 SV2B SLC22A6 BTLA SPATS1 KLF12 TINCR TSPYL1 RPL4 RNFT2 UPK3B COQ10A TIPE2 CUL5 SLC10A3 EGLN2 MYCN PLA2G2E MRPL22 TNXB RAB25 NPL TNPO2 BCL2L2 RCOR3 C11orf71 HNF4A OLIG2 TSGA13 TRIM67 TRIM27 SLC52A1 OXT NBEA ZDHHC7 RAB27A STYXL1 PARVG CRB1 EZR MALL PAIP1 ETV2 PSPC1 DDN MLF1 SLC35A1 CNOT12 IMPA2 TOP3B CDR2 ADAM28 ITGB5 CSH2 CDH7 URI1 SP3 STK32A EPM2AIP1 ZBTB35 NSG2 DGCR6L LIMD2 MORC4 ZBTB44 ERG28 ZNF710 IFT38 PLEKHG6 AIDA NCOR2 BICD1 RAB5B ZNF212 FILIP1L PDLIM5 TCF20 SLC37A4 GRIN3A NDUFA6 AIP ADGRG2 POGLUT1 PRKCI BMP3 MMUT ARHGAP33 ASH1L ZBED3 LY6K SMG7

Column: 41419_2023_5788_MOESM3_ESM.txt--Unnamed_236
Caption: on five independent GBM expression datasets for all the human TFs [33] (Supplementary Table **S2**)  Supplementary Table S2
Genes (549): CYP4F12 SRSF4 EDRF1 TIMM8B GBP2 SAXO4 PPP1R13L CALU CAMTA1 SLC22A9 CA3 MTMR1 TST AMZ1 CLDN9 TAF4 SLC22A8 ARHGEF16 SLC41A1 ADGRB3 C1orf54 KIR2DS5 MYCBP2 TCERG1 NYX TMUB1 RAD54B SASS6 DHX33 KISS1R TOM1 TRMU NANS MEI1 GSTA4 LARP4 PRRT1 RFC2 PTPN3 ENTPD3 POU6F2 KIT DISP1 BGN INTS13 CALCR CHD7 HGF APH1A SYMPK KDELR1 TMF1 GSTK1 RP9 TRIP11 POU2F1 MGAT2 PAGR1 TUBA1C INTS8 GPR27 IGLL1 DEXI MAPK12 SLC39A2 NXPH3 SLC22A12 A1CF ERBB3 TGM1 DYNC1LI1 SMCHD1 HTRA2 USP47 SIX4 CD6 SMARCD2 CDC25A MLN TET2 MS4A1 DORIP1 NRG2 MVB12A PSMB1 HTR7 SPG7 DIAPH2 SPATA1 ELL MAST1 IL19 SS18 CNIH4 ZNF559 NFIC PIP4P1 TTLL10 GJD2 TENM1 GAPDHS MYO9A GPX5 NCSTN CARMIL2 STAG2 OAS1 TMT1B PSMD13 KLK13 SLC35E1 CELA2B PDK2 SLTM KPNA1 DDX3Y FKBP8 CPSF3 MED30 SFI1 FNDC11 HECA SEMA4D LMNA CAST SLC7A6 ALDH7A1 LCT NUP50 SNX20 THUMPD2 NOL9 PLCD4 TEKT2 PTPN13 NEFM SMC3 KRT9 IL38 SPATS1 ACAA2 CLIC4 ZNF473 PDE11A CDON MEX3D GRIN2B RGS2 MBD5 HEXB SCRT1 PHF21A INO80 GJB5 POLN NECAB2 CLK1 CACTIN R3HDM2 MMUT LINGO2 NFAT5 H3C7 PLPPR2 SLC9D1 EGFR MTERF3 KRT79 FGF3 VN1R1 OR3A1 RAB28 IDH1 IGBP1 OR5F1 PLSCR1 YES1 ALS2 LILRB3 TIMM44 AXIN2 EVI5L TMEM222 DLGAP2 CEP68 REN TIPE2 CTSW MAPRE1 ELANE DNAJC3 SLC12A5 MMP11 ATP1B1 TSPAN32 TCF12 GID4 NPY5R MAN2B1 DIAPH3 GPR25 APAF1 CLIP3 FCER2 GALR2 C1QB ZCCHC18 PITX3 CCDC134 ZER1 SGSH PHC3 CYP2R1 MAMDC4 PRPSAP1 ARL4C NCR2 MED21 RNGTT GMCL1 LAMTOR3 DEFB118 HARS1 AFAP1 SIX5 CTSS SMOC2 ZBTB37 PIANP NREP RNASE4 HSF4 TTL DLG5 SKIDA1 EMILIN2 STUB1 BHLHE40 MRPS2 SPATS2 TRABD LCE1E TLR2 SULF1 CD28 TWSG1 KLF7 MSX1 MAB21L2 BRD3 CLCN7 CEP250 ACTN1 TNFRSF12A S100A3 EXOC3L1 ZNF195 SPI1 CBX2 PHETA1 MGA ZNF684 IFT46 GRINA GRK6 CREBRF FOXN1 EARS2 TRAPPC13 ZNF671 CAPZA2 RTN3 SEMA3G TJP3 SEC14L4 SLC39A8 CACYBP TSPYL1 USP30 MFSD6 PLSCR3 UBA1 EXTL2 NRBP1 FGL1 MAGEC3 ZYX ASF1B GFUS F11 TNXB DNAAF5 DRD2 MAGEB4 MEX3C SYNGR3 SRGAP1 SLC26A8 ADAMTS13 CCNP GPX2 USP40 FGF12 DICER1 TRIM10 MSN LSM10 NLE1 ZNF691 CCDC146 S100A10 HLA-DOA PRODH2 ZNF652 TGFBR2 NAA16 DYRK1A ANKS1A UBE2W SERPINA6 ATP6V0B PKN1 ATF7 H4C7 SF3B1 L2HGDH ENG CST6 IQSEC3 TBX4 ISYNA1 SYNGAP1 SLC1A4 TMOD3 LRRC32 CMTM7 GRK2 SOAT1 A4GNT BPNT2 PAEP PRELP COL27A1 CCL23 EMILIN1 KLK3 PCDHA5 PRPF18 LRRC4C VCAN TRIO CALR3 ZC3H3 NLRP1 B3GALNT1 DNAI4 MORN1 SF3A2 ADIPOR1 NPFF NFATC4 SLC16A5 HNRNPA3 RBMXL2 HMX1 FSCN3 NR2C1 NNAT COMMD8 MAPK8IP3 SYNC DENND5B SPDEF VMA22 TMEM97 ABCC3 KSR1 EIF3G ANKRD2 PDLIM7 GPR85 KLF13 KCTD1 MLLT10 SLC26A9 GAS2 SCAMP5 GOLGA4 GDI1 SLC10A1 TTYH2 ZFX KRT40 RPL27 APOA4 HNRNPAB MMP25 CBLB ZNF630 IL27 LRIG3 MYG1 BTNL3 DRC8 TMEM147 ARNT2 SPPL2A NEU3 OSGIN1 TRIM15 PFKL PDE4C MMP8 ZNF711 PPA1 FRMPD3 CXCL2 PGAM5 SPTAN1 SCN3A RAB30 FTO RNH1 EIF3E TEDDM1 RAB25 BCL11A P2RY11 IRF8 SERPINB3 WNT4 GP5 ARHGEF39 KAT6A ZNF175 GJA5 TM9SF1 SPINT1 ZSCAN9 BTAF1 SERP2 AJAP1 SMAD6 ALPP RAI1 ZNF570 FAM170B GPHB5 UBTF ZZEF1 PIGR METTL22 KIF25 DPF3 VRTN LACRT SIK2 LRRC43 TAGLN3 PPP3CA VAMP8 EHMT2 SRGAP3 BPIFA1 COL4A2 TRA RBM15 GTF3C2 RPL19 TGIF2 ZBTB44 ADM2 TMBIM1 ARL6IP6 NFYB CYP19A1 GGT5 DCP1A TRAK1 SCN3B ZNF43 HEMK2 TUB ELAVL1 EP400 ARMH4 TRPV4 REG3A DAOA ODF1 TP53 CBLN1 SEMA6A PPP1R14D ZSCAN26 P2RX2 SLC22A6 KBTBD2 ZBED5 METAP2 ITGB8 ALOX5AP NUTM1 TPP2 P2RX6 PLEKHG5 SSNA1 FAM187B FLYWCH1 WWC2 UBE2R2 SRP72 LTC4S RNF113A MAP4K1 KRTAP19-3 NDEL1 QSOX1 LYPD3 PRP4K MYBPC3 FAM171A2 TRAFD1 METTL8 BOK TP73 PIP4K2A PTPRO IRF2 HPCA NTRK2 PTPRU ANKHD1 PTPRH RELA NR1H4 DCTN5 TMEM160 TMEM168 TRPM3 ZAP70 B4GALNT4 ZBTB10 NEUROD4 RBMY1E EBAG9 GALNT2 SOX21 RFC1
